Paper: PMC11580382
Gene lists read by software from the paper's tables and supplementary files (Rummagene). Names were converted to human gene symbols, whatever the organism studied; row order is not kept.

Column: IUB-76-1091.nxml-TABLE_1-Human_genes
Genes (13): FARS2, LARS1, GARS1, DARS2, PARS2, QARS1, LARS2, FARSA, FARSB, EPRS1, DARS1, EARS2, KARS1
